Paper: PMC13509557
Source: Rummagene, which extracts columns of genes from supplementary tables. Genes are given as human symbols even where the study used another organism, and not in the table's order.

Column: v1.xml-Table_2-Gene_Protein_Mentioned
Genes (14): TLR2, PECAM1, SIRT6, HMGB1, SOD2, TREM1, IL6, MMP2, CIRBP, TLR4, HSPA1A, GPX4, CAT, NLRP3
